Paper: PMC4868130
Gene lists read by software from the paper's tables and supplementary files (Rummagene). Names were converted to human gene symbols, whatever the organism studied; row order is not kept.

Column: v1.xml-Table_2-ReferencesSpeciesRegion
Genes (12): ANGPTL4 EDNRA EGLN1 EPAS1 HIF1A MMP3 NOS2 PPARA PRKAA1 PTEN VEGFB VEGFC
